Gene lists read by software from the paper's tables and supplementary files (Rummagene). Names were converted to human gene symbols, whatever the organism studied; row order is not kept.

Genes (6): RPS24, C4A, RPS15, C6, C12orf57, BBS9
Column: 13072_2025_614_MOESM1_ESM.pdf-2-Unnamed_8

Paper: PMC12326766
